Source: Rummagene, which extracts columns of genes from supplementary tables. Genes are given as human symbols even where the study used another organism, and not in the table's order.

Genes (1610): A2M, A4GALT, ABCG1, ABCG2, ABHD14B, ABHD17A, ABHD5, ABI3, ABL2, ABLIM1, ACACB, ACE, ACKR1, ACKR3, ACOT7, ACTB, ACTG1, ACTN1, ACTN4, ACTR2, ACVRL1, ADAM10, ADAM9, ADAMTS1, ADAMTS5, ADAMTS7, ADARB1, ADD1, ADD3, ADGRL2, ADGRL4, ADIPOR2, ADIRF, ADM, AFAP1L1, AGFG2, AGRN, AIF1L, AKAP12, AKAP13, AKR1A1, AKR1B1, ALDH9A1, AMD1, ANAPC11, ANAPC16, ANGPT2, ANGPTL2, ANKRD10, ANKRD11, ANKRD26, ANKRD28, ANKRD37, ANO6, ANP32B, ANXA1, ANXA2, AOPEP, AP1S2, AP2S1, APBB2, APCDD1, APLP2, APMAP, APOL6, APOLD1, APP, AQP1, AR, ARC, AREG, ARF1, ARF5, ARFGEF2, ARGLU1, ARHGAP18, ARHGAP25, ARHGAP29, ARHGAP4, ARHGAP5, ARHGAP6, ARHGDIB, ARHGEF1, ARHGEF10, ARHGEF12, ARHGEF15, ARHGEF17, ARHGEF3, ARHGEF7, ARID4B, ARID5A, ARID5B, ARIH1, ARL13B, ARL15, ARL4A, ARL5B, ARL6IP1, ARLN, ARPC1B, ARPC3, ARPC5, ARPC5L, ARRDC2, ASAH1, ASAP2, ASPH, ASRGL1, ASS1, ASXL1, ATF3, ATF4, ATF7, ATF7IP2, ATOH8, ATOSA, ATOX1, ATP13A2, ATP13A3, ATP1A1, ATP1B1, ATP2A3, ATP2B1, ATP5F1C, ATP5F1D, ATP5F1E, ATP5MF, ATP5MK, ATP6AP1, ATP6V0B, ATP6V0E1, ATP6V1C1, B4GALT1, BACE2, BACH1, BAG3, BAIAP2, BAMBI, BAX, BAZ1A, BBLN, BCAM, BCAP29, BCAP31, BCAT1, BCL3, BCL6B, BEX3, BGN, BHLHE40, BID, BIRC2, BIRC3, BIRC6, BLOC1S1, BMP2, BRD2, BRI3, BSG, BST2, BTBD3, BTBD7, BTG1, BTG2, BTG3, BTNL9, C11orf96, C12orf57, C19orf53, C1QBP, C1QTNF1, C1orf54, C2CD4B, C6orf62, CA2, CA4, CACYBP, CALCRL, CALD1, CALM2, CALR, CALU, CAMTA1, CANX, CAP1, CAPNS1, CASD1, CAV1, CAV2, CAVIN1, CAVIN2, CAVIN3, CBLB, CBR3, CCDC50, CCDC85A, CCDC85B, CCL14, CCL2, CCN1, CCN3, CCND1, CCNI, CCNL1, CCNT1, CCNT2, CD109, CD14, CD151, CD1D, CD200, CD276, CD320, CD34, CD46, CD55, CD59, CD74, CD83, CD9, CD93, CD99, CDA, CDC14A, CDC37, CDC42BPA, CDC42BPB, CDC42EP3, CDC42EP4, CDC42EP5, CDC50A, CDH13, CDH5, CDK2AP1, CDK2AP2, CDKN1A, CDKN1C, CDKN2AIP, CDKN2B, CEACAM1, CEBPB, CEBPD, CELF1, CEP170, CEP68, CERK, CFAP20, CFAP298, CFH, CFI, CHCHD7, CHD3, CHIC2, CHKA, CHMP1B, CHRM3, CHST1, CHST15, CIAO2B, CITED2, CITED4, CKS2, CLASP1, CLCN3, CLDN5, CLEC14A, CLEC3B, CLIC1, CLSTN1, CLSTN3, CLTC, CLU, CMTM6, CNN3, CNOT12, CNOT6L, CNST, COL15A1, COL18A1, COL21A1, COL4A1, COL4A2, COL6A1, COL8A1, COLGALT1, COMMD2, COPS8, CORO1B, COTL1, COX4I1, COX5A, COX5B, COX6A1, COX6C, CPE, CPEB2, CPM, CPNE2, CPT1A, CRACDL, CREB3L2, CRELD1, CREM, CRHBP, CRIM1, CRIP1, CRIP2, CRK, CRYAB, CSF1, CSGALNACT1, CSNK1A1, CSNK1D, CSNK1G3, CSRNP1, CSRP1, CSRP2, CST3, CSTB, CTDSPL, CTNNB1, CTNND1, CTR9, CTSA, CTSB, CTSC, CTSD, CTSL, CTSZ, CTTN, CTTNBP2NL, CUTA, CWC25, CXCL2, CXCL8, CXCR4, CYB561, CYB5A, CYB5D2, CYB5R3, CYBA, CYCS, CYP26B1, CYSTM1, CYTH1, CYYR1, DAD1, DAP, DAPK3, DARS1, DBI, DCAF7, DCHS1, DDAH1, DDI2, DDIT3, DDIT4, DDOST, DDX21, DDX3X, DDX3Y, DDX5, DENND11, DENND3, DENND4C, DEPTOR, DGKD, DGKE, DGKH, DGKI, DHRS7, DHRS7B, DIAPH2, DICER1, DIP2B, DIPK2B, DIS3, DKK3, DLC1, DLL4, DNAJA1, DNAJB1, DNAJB6, DNAJC10, DNAJC3, DNASE1L3, DNTTIP2, DOCK1, DOCK6, DOCK9, DPP8, DPYSL3, DRAM1, DSE, DSTN, DUSP1, DUSP5, DUSP6, DYNC2I1, DYNLL1, DYNLL2, DYNLT1, DYRK3, DYSF, ECE1, ECH1, ECHDC2, ECSCR, EDEM3, EDIL3, EDN1, EDNRB, EEF1A1, EEF1D, EEPD1, EFCAB14, EFHD2, EFNA1, EFNB1, EFNB2, EFR3A, EGFL7, EGLN1, EGR1, EHD2, EHD3, EID1, EIF1, EIF3I, EIF4A1, EIF4A2, EIF4A3, EIF4EBP1, EIF4G3, ELF2, ELK3, ELMO1, ELOB, ELOC, EMC10, EMC7, EMC8, EMCN, EMP1, EMP3, ENO1, ENPP2, ENTPD1, ENY2, EOGT, EPB41L4A, EPRS1, EPS8, ERAP2, ERBIN, ERF, ERLEC1, ERO1A, ERO1B, ERP29, ERRFI1, ERVK3-1, ESAM, ESM1, ETS1, ETS2, ETV3, EVA1B, EVA1C, EVL, EXOC6, EXT2, EXTL3, F11R, F2R, F2RL3, F8, FABP5, FAM107A, FAM107B, FAM110A, FAM133B, FAM174B, FAM219A, FAM53C, FAM89A, FAM91A1, FAP, FAR1, FAU, FBLIM1, FBN1, FBXL7, FBXO21, FCHO2, FEZ2, FGD4, FGF2, FGFR1, FGL2, FHIP2A, FHL1, FHL3, FILIP1, FIS1, FKBP1A, FKBP4, FKBP9, FLNA, FLOT1, FLOT2, FLT1, FLT4, FMNL3, FN1, FNBP1L, FNDC3B, FOLH1, FOS, FOSB, FOSL1, FOSL2, FOXC1, FRMD3, FRMD8, FRY, FRYL, FSTL1, FTH1, FUS, FXYD6, FYN, FZD4, GAA, GABARAP, GABARAPL1, GABRD, GABRE, GADD45A, GADD45B, GADD45G, GALNT1, GALNT18, GAS2L1, GAS6, GASK1B, GATA6, GBA2, GBP1, GBP4, GCC2, GCH1, GDF6, GFOD1, GIPC3, GIT2, GLG1, GLUD1, GLUL, GMNN, GNA14, GNAI1, GNAI2, GNAI3, GNAS, GNB2, GNG10, GNG11, GNG12, GNG2, GNG5, GNPTAB, GNPTG, GNS, GOLIM4, GPBP1L1, GPM6A, GPR4, GPX3, GPX4, GRAMD1A, GRAMD2B, GRB10, GRK5, GRN, GRPEL1, GRPEL2, GSN, GTF2B, GTF2I, GUK1, GYPC, H1-0, H2AJ, H2AX, H2AZ1, H3-3B, H4C3, HACD3, HAPSTR1, HCLS1, HDAC1, HDAC7, HDGFL3, HEBP1, HECA, HECW2, HELZ2, HERC1, HERC2, HES1, HES4, HEXIM1, HEY1, HGSNAT, HID1, HIF1A, HIGD2A, HIP1R, HIPK2, HIPK3, HIVEP2, HLA-DMA, HLA-DOA, HLA-DPA1, HLA-DPB1, HLA-DQA1, HLA-DQB1, HLA-DRA, HLA-DRB1, HLA-DRB5, HLTF, HLX, HMCN1, HMGN1, HMGXB3, HNRNPA1, HNRNPA2B1, HNRNPAB, HNRNPF, HNRNPH1, HNRNPH3, HNRNPM, HOXD3, HOXD8, HOXD9, HPCAL1, HRH1, HSBP1, HSP90AA1, HSP90AB1, HSP90B1, HSPA1A, HSPA1B, HSPA2, HSPA6, HSPA8, HSPD1, HSPE1, HSPG2, HSPH1, HTRA1, HYAL2, HYOU1, ICA1, ICAM1, ICAM4, ICMT, ID1, ID3, IDH2, IDO1, IER2, IER3, IFI16, IFI27, IFI44L, IFI6, IFIH1, IFIT1, IFIT2, IFIT3, IFNGR1, IGF2R, IGFBP3, IGFBP4, IGFBP5, IGFBP7, IKBIP, IL15RA, IL17RA, IL1R1, IL32, IL33, IL33R, IL3RA, IL6ST, INF2, ING1, INHBB, INMT, INSIG1, INSR, INTS6, IPO7, IQGAP2, IRAG2, IRF1, IRF2BPL, IRF7, IRF9, IRX3, ISG20, ITFG1, ITGA1, ITGA2, ITGA5, ITGA6, ITGA9, ITGAV, ITGB1, ITGB5, ITIH5, ITM2A, ITPKC, ITPRIP, IVNS1ABP, JAG1, JAG2, JAK1, JAM3, JARID2, JDP2, JPT1, JUN, JUNB, JUND, JUP, KANK3, KANSL1, KBTBD2, KCNC4, KCNE3, KCNJ2, KCNMB4, KCNN3, KCNQ1, KCTD12, KDM6B, KDR, KHDRBS3, KIAA0319L, KIAA1217, KIAA1549, KLF10, KLF11, KLF2, KLF3, KLF4, KLF6, KLF7, KLF9, KLHDC8B, KLHL5, KPNA2, KRTCAP2, LACTB, LAMA4, LAMA5, LAMB1, LAMB2, LAMC1, LAMP1, LAMTOR1, LAMTOR5, LAP3, LAYN, LBH, LCP2, LDB2, LDHA, LDLR, LEPROTL1, LGALS3, LGALS9, LIFR, LIMCH1, LIMS1, LIMS2, LIPA, LMAN1, LMBR1, LMCD1, LMNA, LNPEP, LNX1, LOXL2, LPCAT2, LPP, LRATD1, LRATD2, LRP5, LRP6, LRRC32, LRRC8A, LRRC8C, LRRFIP1, LTBP3, LTC4S, LXN, LY6E, LY75, MACF1, MAFB, MAFF, MAGED2, MAGI1, MAML3, MAN1A1, MAN1A2, MAN1B1, MANF, MAP1B, MAP2K1, MAP4, MAP4K4, MAST4, MAT2A, MCAM, MCF2L, MCL1, MCTP1, ME3, MECOM, MED10, MED13L, MEDAG, MEF2C, MEIS2, MEPCE, MET, METRNL, METTL9, MFSD6, MGAT4A, MGAT4B, MGLL, MGMT, MGST2, MGST3, MICALL2, MIDN, MIER2, MIF, MLEC, MLF1, MLXIP, MMP14, MMP15, MMP2, MMRN2, MORF4L2, MPDZ, MPZL1, MPZL2, MRPL17, MRPL18, MRPL41, MRPL52, MRTFA, MRTFB, MSRB2, MT-CO3, MT-ND3, MT1A, MT1E, MT1M, MT1X, MT2A, MTDH, MTHFD2L, MTSS1, MTUS1, MVB12A, MX1, MX2, MXD1, MXD4, MYC, MYDGF, MYH9, MYLK, MYO10, MYO1B, MYO1D, MYO1E, MYO5A, MYO6, MYOF, NAA38, NAA60, NACA, NAGLU, NAMPT, NAPG, NASP, NAV2, NBEAL2, NCK1, NCKAP1, NCOA1, NCOA3, NCOA7, NDRG1, NDST1, NDUFA12, NDUFA13, NDUFA7, NDUFB10, NDUFB2, NDUFS5, NDUFS7, NDUFS8, NDUFV2, NECAP2, NECTIN2, NEDD9, NES, NET1, NETO2, NFE2L2, NFIA, NFIB, NFKB1, NFKBIA, NFKBIZ, NHERF1, NIBAN1, NIBAN2, NID1, NID2, NKTR, NLRC5, NME4, NNMT, NOLC1, NOP10, NOP53, NOSTRIN, NOTCH1, NOTCH4, NOVA2, NOX4, NPIPB5, NPM1, NPR3, NPTN, NPTX2, NQO1, NR2F2, NR4A1, NR4A2, NRARP, NREP, NRGN, NRP1, NRP2, NSRP1, NUAK1, NUCB1, NUCLEOLIN, NUDT14, NUDT3, NUDT4, NUFIP2, NUTF2, NXF1, OAF, OAS3, OASL, OAT, OAZ2, ODC1, OLFML2A, ORAI1, OSBPL1A, OSBPL3, OSBPL9, OSER1, OST4, OSTM1, P2RY1, P3H1, P4HB, PABPC1, PABPC4, PACS2, PALMD, PAM, PARK7, PARVB, PAXX, PBX1, PCDH1, PCDH12, PCF11, PCGF2, PCGF5, PCMTD1, PCSK7, PDCD4, PDE2A, PDE3A, PDE4D, PDE7B, PDE8A, PDGFB, PDGFD, PDIA3, PDIA4, PDIA5, PDIA6, PDK4, PDLIM2, PDZD2, PECAM1, PEDS1, PELI1, PELO, PFKFB3, PFKL, PFN1, PGAP6, PGF, PGLS, PGM2L1, PGM5, PHACTR2, PHF10, PHLDA1, PIAS1, PIK3C2B, PIK3R1, PIK3R3, PIM1, PIM3, PINK1, PIP4K2A, PIP5K1C, PITPNB, PITPNC1, PKD2, PLA1A, PLAAT4, PLAT, PLCB1, PLCG2, PLD1, PLEC, PLEKHA1, PLEKHO2, PLIN2, PLK2, PLK3, PLLP, PLOD1, PLP2, PLPP1, PLPP3, PLSCR1, PLSCR3, PLSCR4, PLVAP, PLXDC2, PLXNA2, PLXND1, PMAIP1, PMEPA1, PMP22, PNISR, PNP, PNRC1, PODXL, POLR2A, PON2, PPARG, PPFIBP1, PPIB, PPIL4, PPM1F, PPP1CA, PPP1CB, PPP1R10, PPP1R14A, PPP1R15B, PPP1R16B, PPP1R9B, PPP3CA, PPRC1, PRCP, PRDX5, PRELID1, PREX2, PRKAR1A, PRKCA, PRKX, PRMT2IP, PRNP, PRPF8, PRRC2C, PRSS23, PRX, PRXL2A, PSAP, PSMA7, PTBP1, PTBP2, PTGES3, PTGR3, PTP4A3, PTPN1, PTPN14, PTPN9, PTPRE, PTPRG, PTPRK, PTPRM, PXDN, QSOX1, RAB13, RAB14, RAB1B, RAB20, RAB21, RAB2A, RAB31, RAB5A, RAB7A, RABAC1, RABGAP1, RAI14, RALA, RAMP2, RAN, RAP1B, RAPGEF1, RAPGEF2, RAPGEF5, RARG, RASD1, RASGRF2, RASGRP3, RASL11A, RB1, RBBP6, RBFOX2, RBM6, RBM8A, RBP1, RBP5, RBP7, RBPMS, RC3H2, RCC2, RCN1, RCN2, RCN3, REEP3, REEP5, RESF1, REXO2, RFK, RFLNB, RGCC, RGP1, RGS16, RGS3, RHBDF2, RHEB, RHOC, RHOJ, RHOU, RIGI, RIN2, RIN3, RIPK1, RIPOR1, RLIM, RMND5A, RNASE1, RNASEK, RND3, RNF125, RNF130, RNF145, RNF181, RNF19A, RNF19B, RNF7, ROCK2, ROMO1, RORA, RPGR, RPL10, RPL10A, RPL11, RPL13A, RPL15, RPL17, RPL21, RPL22, RPL23A, RPL24, RPL26, RPL27A, RPL29, RPL3, RPL30, RPL32, RPL34, RPL35, RPL35A, RPL36, RPL36A, RPL36AL, RPL37, RPL37A, RPL38, RPL39, RPL41, RPL5, RPL6, RPL7, RPL8, RPL9, RPN2, RPS12, RPS13, RPS14, RPS18, RPS20, RPS21, RPS23, RPS24, RPS25, RPS27, RPS27A, RPS27L, RPS29, RPS3A, RPS5, RPS6, RPS6KA2, RPS7, RPS8, RPS9, RPSA, RRBP1, RRP12, RSAD2, RSU1, RTL8A, RUVBL1, S100A10, S100A16, S100A4, S100A6, S1PR1, SAP18, SARAF, SAT1, SBNO2, SCAND1, SCARB1, SCARF1, SCGB3A1, SCRN1, SDC3, SDCBP, SDF4, SEC61A1, SEC61B, SECISBP2L, SEL1L, SELE, SELENOH, SELENON, SELENOP, SELENOW, SELP, SEM1, SEMA3F, SEMA3G, SEMA6A, SEMA6B, SEPTIN2, SEPTIN6, SEPTIN9, SERF2, SERPINB1, SERPINE1, SERPING1, SERPINI1, SERTAD1, SETD5, SFMBT2, SFPQ, SFRP1, SGK1, SGSM3, SH2B3, SH2D3C, SH3BP2, SH3BP5, SH3GLB1, SH3PXD2A, SH3RF1, SHB, SHC2, SHISA5, SHROOM1, SIK2, SIPA1, SIPA1L2, SIRAL2, SIRT1, SKIL, SLC14A1, SLC1A4, SLC22A17, SLC22A23, SLC23A2, SLC25A13, SLC25A25, SLC25A37, SLC25A39, SLC26A2, SLC2A3, SLC30A1, SLC35B4, SLC35G2, SLC3A2, SLC44A2, SLC45A4, SLC46A3, SLC4A7, SLC6A6, SLCO2A1, SLF1, SMAD1, SMAD2, SMIM3, SMTN, SNAI1, SNAP23, SNRK, SNTB1, SNU13, SNX25, SOCS1, SOCS2, SOCS3, SOD1, SOD2, SORBS1, SORBS2, SORT1, SOST, SOX18, SOX4, SP100, SP110, SPAAR, SPARC, SPARCL1, SPATA13, SPATA6, SPATS2L, SPCS3, SPG7, SPOCK2, SPPL3, SPRED1, SPRY1, SPRY4, SQSTM1, SRGN, SRP14, SRPRA, SRSF2, SRSF3, SRSF4, SRSF7, SSNA1, SSR4, ST3GAL4, ST6GAL1, ST8SIA4, STAB1, STARD3NL, STAT3, STC1, STC2, STIM2, STIP1, STK10, STMN1, STOM, STRN4, STX12, SULF1, SULF2, SUMF2, SUSD6, SYNE1, SYNE2, SYNJ2, SYNM, SYNPO, TACC2, TAF10, TAF7, TAGLN2, TALDO1, TAMALIN, TAOK2, TAPBP, TAX1BP3, TBC1D2B, TBC1D4, TBCD, TBX2, TBX3, TCEA2, TCF12, TCF4, TCIM, TCIRG1, TEK, TERF2IP, TES, TEX264, TFF3, TFPI, TFPI2, TGFB1, TGFBR2, TGFBR3, TGOLN2, THBD, THBS1, THEM6, THSD7A, THY1, TIMP1, TIMP3, TINAGL1, TINF2, TIPARP, TIPE1, TLE3, TLE4, TLE5, TLK1, TLNRD1, TLR4, TM4SF1, TM9SF2, TMCC3, TMED10, TMED9, TMEM127, TMEM132A, TMEM150C, TMEM160, TMEM184B, TMEM204, TMEM219, TMEM233, TMEM255B, TMEM47, TMEM70, TMOD1, TMOD2, TMPO, TNFAIP2, TNFAIP3, TNFRSF10D, TNFRSF1A, TNFRSF4, TNFSF10, TNFSF9, TNS2, TNXB, TOB1, TOB2, TOMM7, TOP1, TOPORS, TOX2, TP53BP2, TP53I11, TPM1, TPST2, TPT1, TRA2B, TRAF6, TRAPPC1, TRAPPC5, TRIB1, TRIM16, TRIM33, TRIM47, TRPC4AP, TSC22D1, TSC22D2, TSC22D3, TSPAN13, TSPAN14, TSPAN15, TSPAN3, TSPAN5, TSPYL2, TTC14, TTC28, TTC3, TUBA1B, TUBB2A, TUBB4B, TUBB6, TUSC2, TUT1, TXN, TXNIP, TXNL4A, UAP1, UBALD2, UBB, UBC, UBE2D3, UBE2J1, UBE2K, UBE2S, UBR1, UBR4, UGCG, UGGT1, UNC5B, UPP1, UQCR10, UQCR11, UQCRQ, USHBP1, USP22, USP48, UVRAG, UXS1, VAMP5, VAMP8, VASH1, VASN, VASP, VCAM1, VEGFA, VEGFC, VIM, VKORC1, VMP1, VOPP1, VPS37A, VSIR, VWA1, VWF, WARS1, WASF2, WDFY1, WDFY3, WDR1, WDR27, WSB1, WTAP, WWTR1, XBP1, YBX3, YES1, YPEL3, YWHAB, YWHAH, ZBED1, ZBTB38, ZC3H12A, ZC3HAV1, ZCCHC10, ZDHHC20, ZEB2, ZFAND5, ZFP36, ZFP36L1, ZFP36L2, ZHX3, ZKSCAN1, ZNF160, ZNF267, ZNF280D, ZNF706, ZNFX1, ZNHIT1, ZNRF1, ZSWIM6, ZYX
Column: 44276_2024_47_MOESM4_ESM.xlsx-TableS2_Endothelial_cell_DEGs-Unnamed_0

Paper: PMC11524058
